Paper: PMC11549228
Source: Rummagene, which extracts columns of genes from supplementary tables. Genes are given as human symbols even where the study used another organism, and not in the table's order.

Column: 41467_2024_53742_MOESM1_ESM.pdf-48-Dataset
Genes (10): FGFR2, FGFR3, FGFR1, FGFR4, MET, BTK, FLT3, EGFR, CNR2, DRD2

Column: 41467_2024_53742_MOESM7_ESM.xlsx-2a-Datasets
Genes (8): FGFR4, EGFR, FGFR1, FLT3, MET, FGFR2, FGFR3, BTK
